Paper: PMC12606947
Source: Rummagene, which extracts columns of genes from supplementary tables. Genes are given as human symbols even where the study used another organism, and not in the table's order.

Column: 13059_2025_3852_MOESM1_ESM.xlsx-Sheet1-RBP_target
Genes (269): UPF2, MATR3, NCBP2, SRSF3, RPS19, DHX30, IGF2BP2, G3BP2, HNRNPLL, HNRNPC, SF3B4, CSTF2T, NIP7, WDR43, SERBP1, RPS5, HNRNPD, FASTKD1, SRFBP1, ZC3H8, TARDBP, RBM3, BUD13, EIF4B, SSRP1, DDX51, MAK16, ACO1, SLTM, SBDS, PUS1, POLR2G, ASCC1, NELFE, RPS2, SF3A3, PHF6, EXOSC5, KIF1C, KRR1, DROSHA, DDX6, NSUN2, QKI, AKAP8L, RBM27, GPKOW, SART3, RPS3A, UTP18, HNRNPM, SUB1, FASTKD2, DDX52, XRN2, PTBP1, HNRNPA0, SNRNP70, SFPQ, RO60, DNAJC2, ABCF1, AQR, SUGP2, HNRNPK, SRP68, CPSF7, DAZAP1, PUM2, FXR1, SNRNP200, SRSF1, EIF3D, TFIP11, PRPF8, DDX28, LSM11, TRA2A, RBM25, BOP1, PKM, FMR1, TRIM56, SDAD1, SUCLG1, UBE2L3, PRPF6, RBFOX2, HNRNPH1, KHSRP, HNRNPAB, SUPV3L1, PABPC1, FUBP3, CCDC124, ILF2, NPM1, GRSF1, NAA15, EFTUD2, MSI2, CCAR1, NUFIP2, DDX19B, GEMIN5, EIF2S1, PNPT1, PCBP3, WDR3, DDX27, NUSAP1, EIF3H, RBM14, TRNAU1AP, SRSF7, KHDRBS1, HLTF, MARK2, EXOSC9, CSTF2, RPS3, CNOT8, PCBP2, RCC2, PUM1, DDX21, ESF1, NONO, FUS, EIF4A3, TIAL1, CPEB4, FASTKD4, DDX3X, MBNL1, HNRNPU, AATF, SSB, LARP7, HNRNPA1, AGO3, ILF3, NOLC1, SRSF9, GLRX3, SLBP, HNRNPF, U2AF1, ATP5F1C, AARS1, PES1, CEBPZ, TAF15, DNAJC21, RPLP0, RBM22, AGO2, TUFM, EIF3G, SUPT6H, HNRNPA2B1, XPO5, SMNDC1, IGF2BP3, G3BP1, DDX47, DDX59, EEF2, YBX3, PPP1R8, PPIG, DKC1, RPS10, SAFB2, HNRNPUL1, PABPC4, TIA1, SRSF5, PAPOLA, SF1, RTF1, RACK1, RBM34, ZNF622, EWSR1, FXR2, DDX5, ETF1, SRSF4, CALR, UTP3, SYNCRIP, CDC40, RBM5, EIF4G2, XRCC5, RBM39, TRIP6, YTHDC2, DDX1, CNOT7, PPIL4, NFX1, RAVER1, DGCR8, CIRBP, EIF4G1, AKAP1, PSIP1, RECQL, PCBP1, SAFB, DDX24, METAP2, RPL23A, STAU1, GTF2F1, AGO1, FIP1L1, BCCIP, FKBP4, PRPF4, CCAR2, RBM47, AGGF1, AKAP8, LARP4, HDGF, BCLAF1, EIF3A, MAGOH, DDX55, AUH, WRN, NUP35, CKAP4, CPSF6, HNRNPL, HSPD1, ZRANB2, XRCC6, U2AF2, IGF2BP1, PARN, PABPN1, CELF1, GRWD1, SMN1, PA2G4, NKRF, APOBEC3C, ZNF800, SF3B1, FAM120A, STIP1, RBM17, FTO, RBM15, SRPK2, UPF1, RRP9, MTPAP, UCHL5, EIF2S2, SND1, ADAR, LIN28B, PUF60, NOL12

Column: 13059_2025_3852_MOESM2_ESM.xlsx-HepG2-RBP_target
Genes (230): ASCC1, PUM1, SF3B1, NCBP2, SRSF1, ACO1, DDX24, U2AF1, NONO, XPO5, DDX27, FTO, AGO1, HNRNPC, GRSF1, SRSF4, PRPF6, HNRNPF, SLBP, SLTM, DDX55, DDX19B, MARK2, BCCIP, PTBP1, PSIP1, TAF15, UTP18, AKAP8L, AARS1, UCHL5, SUPT6H, RPS10, GRWD1, DDX1, SNRNP70, RBM47, SRFBP1, KIF1C, ZNF622, NPM1, HNRNPA1, NUFIP2, BCLAF1, RPS19, SRP68, RPLP0, SNRNP200, HSPD1, FMR1, SDAD1, TRA2A, KHSRP, AATF, RBM5, HDGF, EIF2S1, STAU1, RPS5, ILF2, DDX5, LARP7, PHF6, PES1, MSI2, LSM11, RACK1, SUCLG1, NUSAP1, RBM34, DDX21, CPSF7, QKI, CELF1, CALR, DAZAP1, ETF1, CEBPZ, SMN1, RBM17, RRP9, TUFM, CSTF2, EIF3D, IGF2BP1, GTF2F1, EIF2S2, RO60, SMNDC1, EIF4G1, RCC2, NOL12, PABPC1, EWSR1, DDX3X, PABPC4, RECQL, CCAR1, SUGP2, UBE2L3, PUF60, FXR1, CCAR2, HNRNPU, PPIL4, G3BP2, PUS1, FUS, DDX28, STIP1, METAP2, FKBP4, AKAP8, EEF2, EIF4A3, RAVER1, U2AF2, DDX59, SFPQ, CSTF2T, MTPAP, RBM25, ZRANB2, RPL23A, UTP3, HNRNPA0, CIRBP, PRPF4, AUH, HLTF, FUBP3, SRSF3, NSUN2, NUP35, PPIG, GEMIN5, RTF1, HNRNPUL1, IGF2BP3, MAGOH, SERBP1, XRCC5, SRSF5, PUM2, TIAL1, DNAJC2, XRCC6, HNRNPA2B1, RBM15, EIF4B, EXOSC9, SART3, UPF2, KHDRBS1, HNRNPAB, SF1, SBDS, GPKOW, NKRF, ZC3H8, RBM22, MATR3, FAM120A, UPF1, HNRNPD, SAFB2, NAA15, FIP1L1, HNRNPM, IGF2BP2, FASTKD2, RBFOX2, PCBP2, PCBP1, SUB1, RBM27, PRPF8, DDX6, SSB, DKC1, KRR1, LARP4, HNRNPL, HNRNPLL, EIF4G2, AKAP1, SSRP1, DNAJC21, BOP1, CPSF6, XRN2, SUPV3L1, DDX52, G3BP1, FASTKD4, DDX47, TRIM56, SF3A3, ILF3, ESF1, RPS3A, PKM, ABCF1, EFTUD2, CKAP4, TIA1, LIN28B, EIF3G, CNOT7, RPS2, SND1, SF3B4, APOBEC3C, TARDBP, SRSF7, NIP7, TFIP11, PA2G4, FASTKD1, SRSF9, PARN, BUD13, YBX3, PNPT1, DHX30, ATP5F1C, RBM39, ADAR, HNRNPK, NELFE

Column: 13059_2025_3852_MOESM2_ESM.xlsx-K562-RBP_target
Genes (241): FKBP4, LIN28B, SAFB, RPS3A, PES1, HNRNPH1, DGCR8, AQR, NELFE, HNRNPC, AARS1, PPP1R8, PRPF6, ZRANB2, AKAP8, SRFBP1, FXR2, SRPK2, SRSF9, DDX3X, NSUN2, XRCC6, U2AF2, SYNCRIP, PUM1, DDX51, FMR1, AGO2, RO60, TIA1, FTO, SRSF1, IGF2BP2, STIP1, UTP3, DDX19B, HNRNPF, METAP2, AKAP8L, HSPD1, SLBP, DDX24, TIAL1, UPF2, AATF, SMN1, TUFM, CCAR2, SF3B1, RBM15, UCHL5, MAK16, FASTKD2, KIF1C, TRNAU1AP, WRN, DDX27, GTF2F1, FXR1, MTPAP, EXOSC9, CCDC124, ASCC1, RCC2, SRSF4, EEF2, AUH, SART3, PUF60, GRSF1, G3BP2, HNRNPA0, ABCF1, DHX30, RPS10, AGO3, AGO1, SSRP1, RBM34, CEBPZ, SND1, SUGP2, WDR43, SBDS, DDX1, AKAP1, G3BP1, AGGF1, CPEB4, NAA15, CKAP4, EWSR1, PABPC1, EIF3A, IGF2BP1, PRPF8, HNRNPA1, EXOSC5, XRCC5, SMNDC1, NOL12, PAPOLA, TRIP6, SFPQ, TARDBP, FUBP3, CCAR1, RBM22, PABPC4, NUSAP1, RTF1, PUM2, PCBP3, BCLAF1, BOP1, SERBP1, PNPT1, SUPV3L1, BUD13, FUS, EIF3H, RRP9, DNAJC21, EIF4G2, PCBP1, ILF3, RBM3, SF1, EIF2S1, MBNL1, GEMIN5, IGF2BP3, CNOT7, HNRNPL, ESF1, MATR3, SDAD1, DDX55, EIF4G1, YBX3, ZNF800, HNRNPA2B1, NFX1, NCBP2, EIF3D, U2AF1, NONO, PARN, RBFOX2, CSTF2, RECQL, SAFB2, HNRNPUL1, RBM25, RPS3, MAGOH, SUB1, RPS19, PSIP1, ATP5F1C, DDX52, FASTKD4, ILF2, CPSF6, NUFIP2, EIF2S2, YTHDC2, KHSRP, EIF4B, TFIP11, NPM1, SRSF5, PCBP2, HNRNPM, KHDRBS1, STAU1, DKC1, PUS1, SF3B4, UBE2L3, DDX6, DDX47, GLRX3, EIF4A3, PABPN1, CSTF2T, CELF1, PKM, UTP18, CPSF7, RBM17, KRR1, LARP7, TRIM56, LSM11, TRA2A, EFTUD2, GPKOW, DAZAP1, XRN2, CIRBP, FAM120A, PPIL4, ZC3H8, BCCIP, RBM39, HNRNPK, DDX21, PHF6, HLTF, UPF1, EIF3G, SRP68, SUPT6H, HNRNPAB, TAF15, PPIG, SRSF7, DNAJC2, APOBEC3C, WDR3, GRWD1, DDX28, PA2G4, MSI2, QKI, RAVER1, PTBP1, XPO5, LARP4, SNRNP200, CNOT8, SF3A3, HNRNPU, POLR2G, SUCLG1, ADAR, FIP1L1, DROSHA, SLTM, SSB

Column: 13059_2025_3852_MOESM4_ESM.xlsx-RBP_APA_target_overlaps-RBP
Genes (201): PES1, CELF1, RPS10, PUM2, HNRNPA1, XPO5, MTPAP, HNRNPM, SNRNP200, CSTF2T, DNAJC21, U2AF1, EIF3D, PKM, TFIP11, LARP4, EIF2S1, DDX24, HSPD1, HNRNPK, UBE2L3, HLTF, SRSF1, AKAP8L, PRPF6, DDX52, LIN28B, ATP5F1C, FASTKD2, BUD13, TARDBP, RTF1, FUBP3, APOBEC3C, FAM120A, PUS1, AUH, IGF2BP2, FIP1L1, MATR3, SF3A3, HNRNPA2B1, DNAJC2, NAA15, FXR1, ESF1, PHF6, ABCF1, SART3, NONO, LARP7, PUF60, EWSR1, RBFOX2, U2AF2, PSIP1, SUB1, PA2G4, MSI2, RO60, GRSF1, SLBP, TIA1, CCAR2, KIF1C, SRSF7, BCCIP, UTP18, HNRNPA0, CCAR1, STAU1, ADAR, LSM11, METAP2, CPSF6, AKAP1, EIF2S2, RBM25, RBM17, CIRBP, UPF1, NUFIP2, PPIL4, TUFM, FMR1, DDX1, SSRP1, PARN, EXOSC9, TRIM56, NCBP2, CNOT7, KHSRP, NELFE, GTF2F1, DDX19B, EEF2, YBX3, FKBP4, SND1, PPIG, NOL12, ILF3, HNRNPU, DDX28, FUS, RBM39, DDX55, PRPF8, G3BP1, ZC3H8, PCBP2, SF1, CPSF7, TAF15, FTO, SAFB2, PNPT1, GRWD1, DDX6, RPS3A, SUCLG1, GEMIN5, PCBP1, RBM34, EIF4B, RCC2, SERBP1, SBDS, AARS1, DDX3X, ZRANB2, SUPV3L1, HNRNPF, GPKOW, EIF4G2, G3BP2, MAGOH, RBM22, SUGP2, PTBP1, SLTM, SMNDC1, EIF4G1, EIF3G, QKI, ASCC1, CSTF2, PABPC1, NSUN2, RAVER1, AATF, PUM1, CKAP4, AKAP8, SFPQ, AGO1, RECQL, RBM15, SRSF5, DHX30, SRFBP1, SF3B1, TIAL1, UPF2, XRCC5, RRP9, TRA2A, BOP1, STIP1, RPS19, HNRNPAB, ILF2, EFTUD2, SUPT6H, KRR1, DDX21, XRN2, SSB, SRP68, NUSAP1, HNRNPUL1, KHDRBS1, DDX47, EIF4A3, HNRNPL, FASTKD4, SMN1, HNRNPC, UCHL5, XRCC6, UTP3, IGF2BP1, SF3B4, DAZAP1, DDX27, BCLAF1, DKC1, PABPC4, NPM1, IGF2BP3

Column: 13059_2025_3852_MOESM5_ESM.xlsx-Sheet1-RBP
Genes (150): UPF1, ZNF800, METAP2, PABPC4, KHDRBS1, EFTUD2, BCCIP, POLR2G, PRPF4, SSB, STAU2, SUPV3L1, NIP7, FMR1, HNRNPC, BCLAF1, NIPBL, TARDBP, GEMIN5, AGGF1, FXR1, HNRNPUL1, ZC3H8, TIA1, FTO, SAFB, DDX55, AARS1, NPM1, RBM22, GTF2F1, MTPAP, TAF15, GPKOW, NONO, XRCC6, DDX21, UCHL5, HNRNPA1, DGCR8, WRN, APOBEC3C, EIF3G, GRSF1, SUGP2, DDX52, SLTM, AATF, IGF2BP2, NOLC1, AQR, DDX42, FUBP3, HLTF, EIF3D, NKRF, DROSHA, PPIG, SRSF7, IGF2BP1, SRSF1, RBM5, PUM1, RO60, G3BP1, DKC1, PPIL4, HNRNPK, AKAP1, DDX6, SERBP1, SF3A3, PABPN1, PRPF8, ILF3, TIAL1, DHX30, SFPQ, ZC3H11A, SRSF9, LARP7, WDR3, HNRNPM, LARP4, FUS, XPO5, NOL12, PUS1, DDX3X, MATR3, CSTF2T, GRWD1, SND1, SF3B4, EXOSC5, DDX51, WDR43, HNRNPL, TRA2A, YWHAG, PCBP2, UTP3, SDAD1, FAM120A, PUM2, UTP18, ZRANB2, SF3B1, PHF6, FASTKD4, SBDS, U2AF2, IGF2BP3, EWSR1, HNRNPU, FASTKD2, ABCF1, EIF3H, RPS3, PCBP1, LIN28B, RPS11, NCBP2, DDX24, CPEB4, FKBP4, NSUN2, SUB1, RBM15, XRN2, YBX3, CDC40, BUD13, GNL3, ZNF622, EIF4G2, SLBP, FXR2, RBFOX2, KHSRP, PTBP1, U2AF1, CPSF6, SAFB2, DDX59, SMNDC1, LSM11, CSTF2, AKAP8L, QKI
